Paper: PMC7670993
Gene lists read by software from the paper's tables and supplementary files (Rummagene). Names were converted to human gene symbols, whatever the organism studied; row order is not kept.

Column: 12015_2020_10062_MOESM1_ESM.docx-2-Mass_cytometry_antibodies_4
Caption: per group. Clinical and biological characteristics of patients included are described in Supplementary Tables **1**  (docx 51 kb)
Genes (9): PDCD1, THY1, PTPRC, CD44, NCAM1, CD34, CD4, B3GAT1, CD24

Column: 12015_2020_10062_MOESM1_ESM.docx-3-Imaging_cytometry_antibodies; 12015_2020_10062_MOESM1_ESM.docx-3-Flow_cytometry_antibodies
Caption: per group. Clinical and biological characteristics of patients included are described in Supplementary Tables **1**  (docx 51 kb)
Genes (9): KDR, CD19, CD34, CD2, NCAM1, CEACAM8, CD14, GYPA, PTPRC
